Paper: PMC6525465
Gene lists read by software from the paper's tables and supplementary files (Rummagene). Names were converted to human gene symbols, whatever the organism studied; row order is not kept.

Column: 13046_2019_Article_1194.nxml--Gene_name
Caption: RT-PCR following the manufacturer’s protocol. The primers used for qPCR are listed in Table **2**  Primers used for qPCRHSP90AA1HSP90AB1PKM2HK2PFKFB1PFKFB2PFKFB3PFKFB4LDH-ALDH-BLDH-CHIF-1αAMPK-α1AMPK-α2AMPK-β1GLUT1β-actin
Genes (12): HSP90AA1 PFKFB3 PKM HSP90AB1 LDHC LDHA HK2 PFKFB2 LDHB PFKFB4 SLC2A1 PFKFB1

Column: 13046_2019_1194_MOESM1_ESM.docx-0-Gene
Caption: possible target of PB2 during the inhibition of aerobic glycolysis. The transcription levels of **1**  Supplementary Materials (DOCX 833 kb)
Genes (6): LDHB HSP90AB1 HSP90AA1 PKM HIF1A LDHA
